Paper: PMC7837487 (part 2 of 2)
Gene lists read by software from the paper's tables and supplementary files (Rummagene). Names were converted to human gene symbols, whatever the organism studied; row order is not kept.

Column: ppat.1009215.s008.xlsx-F_Dendritic_cells_Fig_4D_E-References_for_Fig_4D
Caption: from Cytoscape analysis of up-regulated DEGs at 12 hours post vaccination (MQ vs SCV12hQ) (**S2C Table**)  Gene lists and bioinformatics of mouse responses.(XLSX)  Click here for additional data file
Genes (27): TNF, TNFSF11, IL1B, IL18, IFNB1, IL21, IL15, IL17A, ID1, CD40LG, IFNA4, OSM, MIF, CCL5, IL2, CCL19, IFNA2, IFNG, CCL2, IL1A, CSF2, CCL21, CSF1, TSLP, CXCL12, CCL3, IL6

Column: ppat.1009215.s008.xlsx-F_Dendritic_cells_Fig_4D_E-Unnamed_5
Caption: from Cytoscape analysis of up-regulated DEGs at 12 hours post vaccination (MQ vs SCV12hQ) (**S2C Table**)  Gene lists and bioinformatics of mouse responses.(XLSX)  Click here for additional data file
Genes (9): ASPH, CD53, CCL5, BIRC3, BCL2A1, HLA-DMA, CD83, BASP1, C1QC

Column: ppat.1009215.s008.xlsx-F_Dendritic_cells_Fig_4D_E-Unnamed_6
Caption: from Cytoscape analysis of up-regulated DEGs at 12 hours post vaccination (MQ vs SCV12hQ) (**S2C Table**)  Gene lists and bioinformatics of mouse responses.(XLSX)  Click here for additional data file
Genes (10): HLA-DMB, CD83, CCL20, CD86, C2, EVI2B, CCL5, CXCL1, B3GNT5, CD74

Column: ppat.1009215.s008.xlsx-F_Dendritic_cells_Fig_4D_E-Unnamed_7
Caption: from Cytoscape analysis of up-regulated DEGs at 12 hours post vaccination (MQ vs SCV12hQ) (**S2C Table**)  Gene lists and bioinformatics of mouse responses.(XLSX)  Click here for additional data file
Genes (11): FYB1, CXCL2, HLA-DPA1, CA2, DRAM1, EBI3, CYP1B1, FGL2, CCN2, CD38, CCL8

Column: ppat.1009215.s008.xlsx-F_Dendritic_cells_Fig_4D_E-Unnamed_8
Caption: from Cytoscape analysis of up-regulated DEGs at 12 hours post vaccination (MQ vs SCV12hQ) (**S2C Table**)  Gene lists and bioinformatics of mouse responses.(XLSX)  Click here for additional data file
Genes (11): HLA-DMA, RIGI, IL1RN, FUT7, FAR2, NIBAN1, CAPG, FYB1, CSF2RA, EBI3, HLA-DPB1

Column: ppat.1009215.s008.xlsx-F_Dendritic_cells_Fig_4D_E-Unnamed_9
Caption: from Cytoscape analysis of up-regulated DEGs at 12 hours post vaccination (MQ vs SCV12hQ) (**S2C Table**)  Gene lists and bioinformatics of mouse responses.(XLSX)  Click here for additional data file
Genes (11): ICAM1, HLA-DMB, DDX60, HLA-DPA1, IL4I1, GIMAP6, HLA-DQA2, FUT7, CSF2RB, G0S2, CLEC10A

Column: ppat.1009215.s008.xlsx-F_Dendritic_cells_Fig_4D_E-Unnamed_10
Caption: from Cytoscape analysis of up-regulated DEGs at 12 hours post vaccination (MQ vs SCV12hQ) (**S2C Table**)  Gene lists and bioinformatics of mouse responses.(XLSX)  Click here for additional data file
Genes (10): CXCL11, HLA-DRA, IL1RN, ICAM1, HLA-DPB1, CLEC5A, HCLS1, IL13RA1, IFIH1, PLXDC2

Column: ppat.1009215.s008.xlsx-F_Dendritic_cells_Fig_4D_E-Unnamed_11
Caption: from Cytoscape analysis of up-regulated DEGs at 12 hours post vaccination (MQ vs SCV12hQ) (**S2C Table**)  Gene lists and bioinformatics of mouse responses.(XLSX)  Click here for additional data file
Genes (8): IL23A, CTSB, HLA-DRB1, PRKCD, HLA-DQA1, IL1B, DAPK1, HLA-DMA

Column: ppat.1009215.s008.xlsx-F_Dendritic_cells_Fig_4D_E-Unnamed_12
Caption: from Cytoscape analysis of up-regulated DEGs at 12 hours post vaccination (MQ vs SCV12hQ) (**S2C Table**)  Gene lists and bioinformatics of mouse responses.(XLSX)  Click here for additional data file
Genes (9): HLA-DPB1, DOCK4, LTB, IRF7, IL1RN, MAP3K8, HLA-DQB1, RGL1, CTSL

Column: ppat.1009215.s008.xlsx-F_Dendritic_cells_Fig_4D_E-Unnamed_13
Caption: from Cytoscape analysis of up-regulated DEGs at 12 hours post vaccination (MQ vs SCV12hQ) (**S2C Table**)  Gene lists and bioinformatics of mouse responses.(XLSX)  Click here for additional data file
Genes (8): NFKB2, RIN2, HLA-DRA, CXCL8, TMT1A, PLSCR1, DAB2, DSE

Column: ppat.1009215.s008.xlsx-F_Dendritic_cells_Fig_4D_E-Unnamed_14
Caption: from Cytoscape analysis of up-regulated DEGs at 12 hours post vaccination (MQ vs SCV12hQ) (**S2C Table**)  Gene lists and bioinformatics of mouse responses.(XLSX)  Click here for additional data file
Genes (10): SLAMF8, MARCKS, WDFY4, FAM20C, NFKBIA, HLA-DRB1, NFKBID, RSAD2, EMILIN2, ICAM1

Column: ppat.1009215.s008.xlsx-F_Dendritic_cells_Fig_4D_E-Unnamed_15
Caption: from Cytoscape analysis of up-regulated DEGs at 12 hours post vaccination (MQ vs SCV12hQ) (**S2C Table**)  Gene lists and bioinformatics of mouse responses.(XLSX)  Click here for additional data file
Genes (8): HLA-DRB4, PRKCD, NINJ1, SERPING1, HERC5, RELB, ITGB2, FAM20C

Column: ppat.1009215.s008.xlsx-F_Dendritic_cells_Fig_4D_E-Unnamed_16
Caption: from Cytoscape analysis of up-regulated DEGs at 12 hours post vaccination (MQ vs SCV12hQ) (**S2C Table**)  Gene lists and bioinformatics of mouse responses.(XLSX)  Click here for additional data file
Genes (7): FCER1A, RELB, LAPTM5, HESX1, HMOX1, SIRPA, SAMSN1

Column: ppat.1009215.s008.xlsx-F_Dendritic_cells_Fig_4D_E-Unnamed_17
Caption: from Cytoscape analysis of up-regulated DEGs at 12 hours post vaccination (MQ vs SCV12hQ) (**S2C Table**)  Gene lists and bioinformatics of mouse responses.(XLSX)  Click here for additional data file
Genes (7): SLC15A3, TNF, GGTA1, HLX, PLEK, TNIP3, ITPR3

Column: ppat.1009215.s008.xlsx-F_Dendritic_cells_Fig_4D_E-Unnamed_18
Caption: from Cytoscape analysis of up-regulated DEGs at 12 hours post vaccination (MQ vs SCV12hQ) (**S2C Table**)  Gene lists and bioinformatics of mouse responses.(XLSX)  Click here for additional data file
Genes (7): IL1R1, PLAUR, VCAM1, PTPRC, SLC31A2, IL10RA, IFI27

Column: ppat.1009215.s008.xlsx-F_Dendritic_cells_Fig_4D_E-Unnamed_19
Caption: from Cytoscape analysis of up-regulated DEGs at 12 hours post vaccination (MQ vs SCV12hQ) (**S2C Table**)  Gene lists and bioinformatics of mouse responses.(XLSX)  Click here for additional data file
Genes (5): JAG1, IRF8, IFIH1, SOD2, PTGS2

Column: ppat.1009215.s008.xlsx-F_Dendritic_cells_Fig_4D_E-Unnamed_20
Caption: from Cytoscape analysis of up-regulated DEGs at 12 hours post vaccination (MQ vs SCV12hQ) (**S2C Table**)  Gene lists and bioinformatics of mouse responses.(XLSX)  Click here for additional data file
Genes (5): TNFAIP2, ITGA4, RTN1, PGD, IFIT1

Column: ppat.1009215.s008.xlsx-N_All_IPA_USRs_1413_DEGs-Upstream_Regulator_direct_and_indirect
Caption: from Cytoscape analysis of up-regulated DEGs at 12 hours post vaccination (MQ vs SCV12hQ) (**S2C Table**)  Gene lists and bioinformatics of mouse responses.(XLSX)  Click here for additional data file
Genes (1851): TCIM, PI3, LY96, GLI2, APOB, GNL2, FOXO3, IL11RA, SLC9A3, STAT6, TREX1, SOD2, UGDH, IRAK3, PDCD1, RB1, WNT3, RUNX3, NCF1, STAB1, SFRP5, PIP5K1C, PRKDC, FN1, ODC1, NPPB, TGFBR1, POU2AF1, STAT1, TRAF6, S100A9, TCF7L2, ORM1, HES1, CD36, LITAF, HOXA10, PDK4, ACKR1, NCSTN, MMP8, BTG2, MED13, TBK1, CD47, TRIL, G3BP1, IRF9, SLA2, IL15RA, CLEC1B, LIPE, AGT, CD274, NGLY1, MACROH2A1, SELL, HSPA5, CCL22, EPHB6, SIRT4, SOX12, CYP2E1, CD46, IKZF2, CDKN1B, FANCC, STAT5B, RELA, IGFBP3, MAPK12, MEIS1, AEBP1, PPARD, TFE3, FLI1, CD19, TFDP1, CD300C, MLANA, IFNA2, CAT, LRAT, TRIM8, TRAF5, ADAM12, IFNW1, POU3F2, CCL19, CYP7A1, IL22, HOXA1, ZNF148, HGF, SMARCA2, KDM2B, COX6A2, CYLD, TNFRSF4, SP1, ETV1, CSTB, EBI3, GABPA, CNR1, IFNAR1, DUSP14, PRKCQ, IFNA16, C1QTNF6, ACLY, SLC19A1, PYCARD, CCDC134, PPP2CA, PLA2G10, IL1RAP, PLCL1, ITGB3, TLR8, SMAD6, ADRB2, CCN3, SOCS2, ATN1, LRPAP1, CD8B, TIGIT, RBX1, NFKB2, INPP5D, CDC37, TASP1, CFTR, TP53, CD69, NRG1, PLK2, ARNT, NFAT5, RC3H1, FOS, SPHK2, SAV1, DUSP1, BCL10, ZBTB16, PPARG, C9, RHBDD3, TXNRD1, EHF, BRD2, ELF5, HECTD3, TCF7, PROC, AHR, TRIM24, EIF4EBP1, CYP4F2, SLC7A11, IL1B, MTOR, RARRES2, PARPBP, SOX11, MAPKAPK2, CTSE, ZFHX3, HSD11B1, DNAH8, CALCA, MARCHF3, FGFR2, FGF10, ACVRL1, PML, NSUN6, DYSF, TNFAIP6, MMP3, RABL6, KIR2DL4, SCX, GATA3, TNFRSF1A, ITGA4, IL18, CHRNA1, TYR, EFNA1, USF2, CCNE1, ZNF202, FA2H, TACR1, RORC, SQSTM1, S100A6, PRKCE, ID1, ULBP2, FHL2, TSC22D3, CASR, ST8SIA1, RUNX1, LCK, SLAMF6, POU5F1, FZD5, BAX, CYP1A2, UCP2, DVL2, BARD1, AP2M1, TBX5, KLK5, CD200, HADHA, ENTPD1, F2R, PDLIM2, OXTR, IL17F, GFI1, FGF1, NDN, UCN, TIA1, CD27, SPIC, SP3, GHRL, TBP, WAS, GNAI1, CREB1, STAT3, ABCA1, CEBPA, IL32, TRIM54, ADIPOQ, RIPK2, VDR, PDK2, HOXA9, ATF2, L2HGDH, AATF, OSMR, APOA1, EPO, TNFRSF18, CD33, IL36A, OLR1, SELP, NCOA2, PHF8, GNAI2, TGFBR2, SKAP1, COL2A1, JUN, CXCL8, HRH1, GNMT, IL18RAP, LSS, TAF1, CDC73, JAK1, TAF4, SHOX, PON1, EZH2, MCOLN2, AVPR1A, EHMT2, FCER2, TLR4, ELN, RXRA, RDH8, TAP1, PSMB11, FOXL2, PEBP1, GATA1, DLG1, TAF4B, GRN, B4GALT6, IRAK1, MET, HOXD10, HNRNPA2B1, PURA, NTRK2, ZNF395, IL19, GAS6, EIF2AK4, ITGA1, FPR2, CD59, ADORA2B, NFIX, CCNA2, PTPN6, HSPB2, RPL23A, HSP90B1, GPR68, LAMC1, PTAFR, TGFB2, HRG, ARF6, EFNA2, PRF1, IFNA8, ELANE, INSIG2, IL17RA, IFNGR2, GIPR, CTSK, CLOCK, RAG1, LGALS3BP, SPZ1, BCL2, VIP, IL1R1, MYOG, PAX7, PTPN2, NFKBIB, GRK2, MYF5, PIKFYVE, MEF2D, S100P, TXK, EEF1A2, TNFRSF9, HDAC3, HMGA1, PDGFD, CD209, IGF2BP1, BCL2L11, LRP6, MARCO, FTH1, HCAR2, NODAL, PPARGC1A, CDC20, EIF4EBP2, DUSP22, ZBTB17, IFNGR1, ADRB3, HSPB1, PRKD1, CORT, HAVCR1, CYBB, TBXA2R, TNFRSF12A, RNF128, ABCD1, ST6GALNAC1, CHD1, PAX8, FSCN1, LATS1, CXCL5, ADAM10, VSIR, CRYAB, CRLF1, RHO, XRCC6, IFNAR2, ADIPOR2, RETNLB, PRDM1, GNAZ, IL2RG, F13A1, LRP1, PLA2G2D, KRAS, DGKZ, JAG1, ARID5A, KLF2, KDM5B, FOXA3, POLR2A, PRKCI, FYB1, NFYC, SPDEF, SERPINB7, SUV39H1, CTLA4, PAEP, IL23A, ARRB2, LUM, TLR6, SSB, ACKR2, CD1D, RAC2, EIF3E, TLR10, IGF2, GADD45B, OGG1, RIDA, OSM, CEBPD, CACNA1A, LLGL2, UBD, KLF11, OGN, WDR5, CXCR3, SOCS3, VHL, ERBB3, DNMT3A, AGPAT2, BCL2A1, ACTB, TCL1A, APOBEC1, CTNNB1, TCF12, OSTM1, PPP3CA, IFNE, TSC1, CD4, TANK, TARDBP, POR, PRL, PTGDR2, B4GALNT1, THRSP, PTGS2, CTCF, LRRC32, PLIN2, VEGFA, DIABLO, CASP8, MAP3K14, CALR, TNFRSF21, PLA2G4A, GAB1, KLRB1, HPX, ATG7, IL31, GLI3, ETS2, SELPLG, TYRO3, IL6, BCL3, IRF3, SELE, CDKN2A, CRP, ZC3H12C, SP7, WWTR1, GPX1, ARIH2, ABCA4, RHOA, KMT2E, ROR1, KRT10, PPRC1, CTF1, LIN28A, MYOC, XAF1, TRIM59, EGR3, NPPA, FGFR4, DHPS, PDLIM7, MVP, CD34, DCN, NKX3-2, IL12RB1, PER2, ROR2, HPGDS, TLR9, VAV1, ITCH, MDM4, GSK3B, SHH, CD28, FES, KIDINS220, ARSA, CTSZ, ADCYAP1, CFB, LGALS1, GPD1, B2M, CEBPE, PAPPA, MEFV, FCER1A, ORMDL3, IRF5, TRIM21, PTGER1, TICAM2, EGLN1, SCGB3A2, NR1H3, HLA-A, KLF6, MAT1A, CXCL10, PTGER2, SH3KBP1, ITGB7, HOXC8, VASP, NR1H4, DHX9, NOS3, NPM1, NLRC3, PDE4B, NELFE, KLF10, HLX, CD14, KDM6B, NCF4, LMO2, MECP2, ICAM1, TP63, SLAMF9, STS, DBI, MAPK9, RELB, PIK3R1, SAMSN1, SIRT6, CXCL3, ATIC, NLRX1, TLR1, RTKN, SLAMF1, STING1, MTTP, LTC4S, TSHZ3, TWIST1, MAS1, PER1, MAP2K3, PTPRE, ZBED6, GATAD2A, RFXANK, SPHK1, SCAP, ATP8A2, PAX5, NFKB1, PRKAR2B, CLEC4G, SAA1, CHEK2, ATP6AP2, CLEC10A, CPB2, SPI1, PLK4, CSE1L, DNMT3B, PSEN1, TNFRSF8, DES, LY75, TAC4, ETV5, ERRFI1, ZC3H14, HTT, COQ7, TEAD1, ITIH1, TRAF2, SOAT1, PPT1, MAPK10, SLC13A1, TRAIP, GHRHR, TRIM38, DUSP10, CD44, DMP1, IFNA10, GDF2, SPIB, CXCR4, CDH1, DIRAS3, TNNI3, IGF1R, GON4L, SLC16A3, FGF2, YBX1, SRD5A1, PRKCD, USP18, CYP27B1, IL12RB2, CNOT7, GLIS2, PHEX, CLIC4, PPM1B, TNIP1, LAX1, RYR2, MEP1B, GUCY2C, APOL1, BIRC5, CIDEC, ITGAL, HLA-E, RPTOR, FFAR3, FOXM1, PLA2G6, PIAS4, IL5, MAPK3, SPP1, FOXP1, SMAD3, IDO1, HNRNPU, PBRM1, CBL, IL1RN, TSPO, BRCA1, CRY2, ZC3H12A, USP22, HIVEP3, ENPP7, PLTP, RBP4, NUMB, UFD1, OPRD1, CERS5, KDM3A, FEM1A, MAP3K2, COL1A1, PFKFB3, CX3CL1, TCIRG1, MAFB, TBX2, FCGR2A, INS, EFNB2, STAR, RARB, IRF1, IL1A, TNC, CTSB, IL21R, NDFIP2, TNF, TRIM58, HRAS, NOTCH3, IL3, MAPK14, AREG, KRT17, ULBP1, ADA, GPS2, VCP, RORA, TPP2, DLX4, EFNA5, TNFSF18, XCL1, DOCK2, CREM, KDM1A, ZAP70, UBE2I, PPIF, SUMO3, LEF1, AMELY, GJC1, PF4, CARD11, VIPR1, PTPN22, PCSK1, NLRC5, CASP1, ADAM15, ORAI1, MNT, ESR2, MAPK11, AMH, SLC16A1, FLT3LG, TNFRSF6B, CD7, POSTN, IL7R, GABPB1, CTSS, IKBKB, CARD9, FYN, FCER1G, FOXC2, PIN1, TNFAIP3, S1PR3, NKX2-1, ID3, LEPR, LIMA1, OPA1, C5AR1, MMP2, HNRNPK, E2F7, INSIG1, MUC1, KRT14, IRAK4, NEK6, NFKBIE, CASP2, PRMT5, CD80, CSRP3, CARD8, C3AR1, TNFSF14, SOX4, KLF4, IL36B, FH, NMU, IL17C, BNIP3L, GNB2, ATF3, SNX17, SND1, MED1, RAD21, ANXA7, ADGRF5, CSF1, FAS, MATK, RBPJ, CD200R1, SERPINE2, CD226, PLAT, PSMB10, RAD51C, IL15, CCN1, NELFA, IL21, ALOX15, RARA, MSR1, SH2B3, TLN1, SMAD4, LAIR1, TCF3, IL4R, SEMA7A, TRA, CHRNA7, DNMT1, VGLL3, TMPO, MEOX2, MGAT5, MIF, FLT4, TNK1, NRAS, TEK, ITGAX, TBX21, PTGES, LEP, CDCA7L, SCARB1, PTHLH, TRPV1, CCL3L3, MOG, HRH3, FMO3, ABCB4, PMEL, MAP3K7, ITGBL1, ADM, RBL2, ANPEP, EZR, ADAM17, PLA2G2A, TNFRSF13C, YAP1, TNFSF9, LAMP1, MMP9, SOCS6, CCND3, ID2, IGF1, NOD2, IL10, DDR1, EGF, STAT2, TRG, SMURF1, PPP2R5C, LAT2, ACP5, PTK2, UBE2D1, IFNL1, TGFB3, IRAK2, ZFP36, LILRB3, SERPING1, SMPD1, IL6R, GATA2, RNASE1, PSMD4, CCR6, MAPK8, FGFR1, IKZF1, IFNA5, CSF1R, PGF, MAP2K6, LTBR, IL2RB, ATF4, IFIT2, MEF2C, PIGR, E2F3, CDK9, DNAJB6, GLI1, PTPN1, NAMPT, H3C6, CYRIB, RRP1B, KCNK2, VTCN1, CXCL6, DKK2, AXL, AQP3, SATB2, SNAI1, SLA, PKD1, SMARCE1, ABCC1, NLRC4, MYB, HPSE, INAVA, C5, ATP6V0A2, CD247, CR1L, NBR1, SARM1, AGTR1, PLAUR, ETV3, RAC1, ACAN, APOH, DGKA, CDK2, CBFB, SH3RF1, NTN1, PRDX1, ERG, PAX3, SIGLEC1, CDKN1A, SPN, ACACA, AKT1, IPMK, CXCL13, RASSF1, QKI, IRF2, WTAP, LCN2, CAPN3, EGR2, ISL1, NRIP1, STAT5A, PTH, SLAMF7, ADAMTS12, ITK, APC, SATB1, CAMP, BCL6, IL20RB, EOMES, CSK, TGFA, ATP6V0D2, VTN, BID, ELMO1, MRTFA, IL6ST, RETN, ADRA1A, NGFR, ACOX1, MYLK2, MAP3K3, FCAR, PADI2, CSF3R, ALOX5, IL2, IRS1, NOTCH1, CXCL17, PTGDR, IFI30, ARHGAP21, FGF7, KPNA4, SPRY1, LGR4, TRIM37, CYB5R4, RBL1, KLF5, NRG4, RGCC, SOCS1, LAMTOR1, ELF2, NELFCD, IRF8, DPH5, HELLS, CD5L, EZH1, HSP90AA1, MMP7, RNF31, NEDD9, GNAI3, AIF1, CBFA2T2, DNASE2, CBX4, AGER, MSX2, CCNC, CBFA2T3, LYZ, IL11, NOG, LPIN1, NUPR1, ATF5, PRKCB, NFATC2, NR4A2, CMKLR1, NKAP, PRKAA1, ARF1, ETV4, TWIST2, SRC, MDM2, FGR, RNASEH2A, ELOVL2, FADD, UNC93B1, ITGA9, MAP3K8, B3GNT2, KAT2B, SMAD7, ACTL6A, CHFR, TIPE2, IFIH1, BTK, ARRB1, MYOD1, SLC6A1, APOC1, IL26, TLR2, PCYT2, THRB, C6, GNB1, PTMA, KLK4, HDC, PILRB, CHGA, CD81, TF, HDAC11, ANGPT2, SCGB1A1, F3, MAVS, MALT1, LGALS9B, CASP3, ALB, SEMA4D, ANXA1, FKBP5, PIAS1, TRB, FGA, IL18R1, HNRNPD, KCNK9, S100A4, CD2, CLEC12A, IFNK, CYCS, MTPN, PTGS1, INHA, IKBKG, IL27, SLC25A13, TGM2, A2M, DUSP16, NEUROG2, CDC42, BATF, SIRPA, E2F8, CDC27, NEUROG1, GADD45G, BEX2, SERPINA1, C2CD5, LTA, CLEC2A, TRIM27, NFYA, STUB1, NFYB, KIT, STIM2, PRAME, MAP2K1, TET2, FOSL2, IRF6, IL37, RIOX1, INSR, CAV1, BECN1, IFNB1, FGF21, ENPP2, E2F6, MYC, ZNF217, MAP2K4, SMOC2, CLEC4D, CTSC, RFX5, CCL2, TNFSF15, TNFSF13, MUSK, NFKBID, TFAP2A, BICD2, CD79A, DOK1, ELF3, HESX1, CBX3, DICER1, TOB1, ADORA3, SAFB2, MAPK8IP1, WT1, EP300, SLPI, IFNA6, LIF, MBD2, IGFBP2, CDK12, SSPN, DLX5, BATF3, JUNB, SFTPD, NR1I2, E2F1, TYK2, LGALS9, TLR5, SIRT1, IFNA4, CISH, PSEN2, CHRNA3, ASCL2, TFAP2C, SGPP1, SOX8, HDAC1, HLA-DRB1, CLCN5, MMP13, SH2D1A, SMARCA4, TRAF3IP3, EIF2AK1, C1QTNF12, NET1, IL9, HIVEP2, SFN, HOXA7, RUNX2, RCAN1, CD180, BDKRB2, NCR1, F7, FZD9, TFRC, ZBTB7B, HTR4, CSF3, CD70, CLEC2D, ESR1, BCL11B, KCNA3, SPINT1, SUMO1, TFCP2, GPR84, KDM4C, MYD88, RASGRP1, IL13, IL4, YY1, CUX1, ELK1, FSTL1, JAK3, PRKCA, CCL5, MAD2L2, IL25, ROCK2, WWP2, BAK1, CUL7, E2F5, HOXA3, SLC7A2, CAMK4, TFF2, RUBCN, EGR1, LILRB1, SLC4A1, OSCAR, HSPG2, SIM1, LATS2, GIP, G6PC3, BAG2, HDAC4, IFNA17, FOXO4, KL, CD163, MTA3, FOXO1, TSC2, SAMD4A, ZNF106, CEBPB, ICOS, JUND, LPL, GNA15, STK40, CEACAM1, CNTF, LTB4R, PARP1, KLRD1, NAAA, WWC1, HLA-G, GPRC6A, CREB3L3, TNFSF13B, OPRM1, GATA6, MAFG, MCPH1, CHEK1, FASLG, JAK2, CCR2, ETS1, TGFB1, FCGR2B, GHR, CD6, TNFRSF1B, NCOA3, IL36R, ACSL4, ADM2, MAPK1, FGFR3, MMP1, BCAP31, MS4A1, LY86, ITGB1, MLX, MAP3K4, CIITA, CERK, HAVCR2, EREG, FOSL1, LECT2, GPC1, TAC1, CD300LD, ANXA6, HMGCR, SFRP1, NFKBIA, ZNF281, URI1, CUL4B, LAMA5, LDB1, MAF, MAP3K1, ZEB2, CBX5, XPA, MRC1, BSCL2, IL16, TXN2, SNAI2, LBP, IL36G, AR, AVP, HBB, ZFPM1, TIRAP, DSP, IFNL3, FOXF1, DCTN4, FASN, CBX7, ADORA2A, CRY1, GABBR1, LCP2, S1PR1, DOCK8, TRAF3IP2, XRCC5, NQO1, G6PD, NLRP12, DCAF1, HERC5, HSPD1, TRPS1, DEF6, MYOCD, SWAP70, CCNB1, NFATC1, NDFIP1, HIF1A, TEAD3, TRAF3, IFNA21, PPP3CB, MYH6, CCDC88B, TRPV2, RAF1, LTF, MXI1, CFLAR, PLAU, NFE2L2, A4GALT, NSD2, CTSG, NR5A2, NBEAL2, TEAD2, TAPBP, IL7, IFNA14, SYK, SMARCB1, SLC40A1, CCL21, PPARA, HCAR1, ERBB2, VCAN, RXRB, SMAD2, BSG, COL4A3, RIGI, TNFSF11, MZF1, NCOR1, AIRE, PKP2, PILRA, C7, RHOH, TRAT1, METRNL, STAP2, PARP9, C3, LGALS8, ADCY7, CLEC6A, RBP3, NCR3, DBH, CCR5, ALK, DPP4, NCR2, MAPK13, THBS1, TERT, PLIN1, MERTK, NOS2, LY6E, C1QTNF1, THPO, TNFSF12, RPSA, ANKRD42, BTNL2, LAT, CD244, CDH4, PELI1, TNIP3, JAG2, PDCD1LG2, TNFRSF14, RNASE2, IL33, CASP4, FGG, GNA14, SERPINE1, BMP2, IL10RB, CLEC7A, TLR3, SIX5, RPS6KA4, CKS1B, ICAM5, AKNA, E2F4, MUC2, IFI16, XIAP, BRD4, ELOVL5, CDK4, CNR2, TRADD, HMGB1, TIFA, TXLNA, PROCR, MAD1L1, CBLB, PRNP, POU2F2, GAPDH, CXCL2, EPAS1, MARCHF1, ACVR2A, LYN, MITF, CARM1, EPHB4, SRF, CXCL12, PHB1, NPC2, MRTFB, EDNRA, FUBP1, IL27RA, PDE4A, ERAP1, FLT3, CACTIN, IFNLR1, IL17A, ANO6, HAS1, THBS4, APOE, PGRMC1, CDKN3, TNFRSF10A, TNFSF4, AOPEP, LILRA2, ITGB2, CCND1, AIP, REL, HDAC2, NHLH2, PLCE1, STX11, CASP6, CD38, TAB1, FOXP3, TNFSF10, APP, SIT1, PIEZO1, CDK1, CLEC11A, LRBA, LIPG, NRP1, ST14, CD40, TCF4, RIPK3, RAP1B, AKT2, SASH3, AIM2, CCL11, IKBKE, WNT5A, OBP2B, SNCA, CCL4, CLEC4E, ABCG1, TP73, UXT, CRTAM, MYBL2, APCS, CYP27A1, HAND2, C1QA, TLR7, P2RX7, TAL1, LSM1, NFKBIZ, MICU1, EIF2AK2, SREBF2, SRSF3, ARL5B, PRDM16, GZMB, ISG15, PTX3, LGALS3, FAF1, SOD1, OLFM4, RASGRP4, RNASEH2B, GATA4, F2RL1, UBA7, KDM3B, IL12A, PIK3R2, DMD, PTEN, COPA, PAX6, CKS2, GPR183, EGFR, ANGPTL2, UCP1, NKX2-3, NR0B2, GPR34, STK3, PIM3, EFNA4, OGT, ANGPTL4, DEPTOR, ELAVL1, C5AR2, CCN5, RIPK1, HMGA2, FNDC5, SBDS, POPDC2, EP400, DUSP5, NT5E, ITGA5, ERBB4, XDH, SCD, STK11, MAPKAP1, SIGIRR, TREM2, HSF1, BTC, KITLG, SOST, AHI1, PTH1R, EPHX2, ZXDC, SERPINA4, TPSD1, CLCN3, MAP2K2, DKK1, BCOR, BMPR2, PPP1CA, BIRC3, BACH2, STAG2, IFNA7, SPATA2, PLCG2, BHLHE40, GNLY, MEX3A, F2, PIK3CG, BCL2L1, RAP1GDS1, CREBBP, BMP7, REG3A, PDPK1, NFIL3, TRPM2, NPY1R, CGAS, HDAC6, H3C14, ITGAV, ITGAE, TRPV4, KLK8, HMOX1, HOPX, NPLOC4, TRD, FCGR1A, RPS6KA5, LDLR, PIM1, IL33R, THRA, NAE1, KEAP1, IL10RA, PLG, UBASH3A, DVL1, LIN9, LRP5, NME2, IL12B, FABP4, CD8A, ATP7B, SMARCC2, SRSF1, DSPP, MST1, RPS6KA3, EWSR1, CASP9, NFIA, IFNG, SMYD5, SULT1E1, NR3C1, SREBF1, FGF8, NR1H2, TNFRSF25, IRF7, SAFB, PTPRJ, RAP1GAP, CSF2, IFNL4, PNPT1, OGA, IRF4, EFNA3, MMP14, SASH1, GSR, KDR, EBF1, TSLP, GJA1, PHOX2B, PIAS3, IL4I1, PLAGL2, CRKL, IL24, COLQ, PIK3CA, ACACB, MTUS1, PLP1, EDN1, PRKAA2, RGS10, NFATC3, NLRP3, MSC, CD86, H2AZ1, CHUK, MBP, IFNL2, BIRC2, DYRK1A, CYP1B1, RAG2, TYROBP, TXNIP, PLEC, S1PR2, CUZD1, NR4A1, SMPD2, RGS1, NR3C2, PTBP1, SMO, FGF19, STAT4, MGP, ECSIT, TNFAIP2, GAS7, GRAP2, ZBTB32, ITGA11, RNF17, CD2AP, CCL18, THOC1, FBXO42, TICAM1, ARNT2, CD83, NPC1, TREM1, SETDB1, CASZ1, ZBP1, SHARPIN, GSTA4, BMP15, DAB1, PTK2B, CD40LG, PTGER4, ILK, PIM2, CUL1, CD5, IL2RA, CYP1A1, ZEB1, CXCR2, PLK1, PTPRC, CMA1, MARK2, FOXA2, SLC13A5, USF1, WNT3A, DGAT2, PIK3CD, LILRB4, PRDX2, ITGAM, AZU1, CXCL9, CD3E, E2F2, PIK3C3, CCR1, PIP5K1B, PCYT1A, ELF1, AIMP1, CCL3, CEACAM3, HYAL1, SFTPA1, PIMREG, S100A8, S100A12, ABCD2, NDUFA13, BGN, ADAM8, MYCL

Column: ppat.1009215.s008.xlsx-R_YFV_adverse_events-Microarray
Caption: from Cytoscape analysis of up-regulated DEGs at 12 hours post vaccination (MQ vs SCV12hQ) (**S2C Table**)  Gene lists and bioinformatics of mouse responses.(XLSX)  Click here for additional data file
Genes (26): CASP1, IRF1, ADAR, STAT3, IFIT1, HCK, CSF2RB, VAV1, IFITM3, HERC5, OASL, ISG15, MX2, PTAFR, IRF2, MYD88, IFITM2, IFNGR2, IRF5, CRK, IL3RA, IFNGR1, RNASEL, JAK2, CHUK, IFIT3

Column: ppat.1009215.s008.xlsx-R_YFV_adverse_events-Nanostring_derived_gene_set
Caption: from Cytoscape analysis of up-regulated DEGs at 12 hours post vaccination (MQ vs SCV12hQ) (**S2C Table**)  Gene lists and bioinformatics of mouse responses.(XLSX)  Click here for additional data file
Genes (32): CHUK, IFIT3, IRF1, IFITM2, DECR1, TBP, IFNGR1, ADAR, HERC5, HCK, PGK1, VAV1, IFIT1, IRF2, MYD88, MX2, CSF2RB, B2M, RNASEL, ISG15, PTAFR, CRK, STAT3, JAK2, PPIB, IFNGR2, IRF5, IL3RA, CASP1, OASL, ACTB, IFITM3
